Paper: PMC6185985 (part 2 of 7)
Source: Rummagene, which extracts columns of genes from supplementary tables. Genes are given as human symbols even where the study used another organism, and not in the table's order.

Column: 41467_2018_6498_MOESM7_ESM.xlsx-Sheet1-Unnamed_46
Caption: (Supplementary Table 2) to identify gene-set signatures representing highly expressed cell-type-specific genes (Supplementary data **4**)  Supplementary Data 4
Genes (12): AKR1C2, PXK, H3C2, FAM107A, LITAF, LAMA4, UCHL1, CASR, SORL1, TPST2, FSCN1, CFC1

Column: 41467_2018_6498_MOESM7_ESM.xlsx-Sheet1-Unnamed_47
Caption: (Supplementary Table 2) to identify gene-set signatures representing highly expressed cell-type-specific genes (Supplementary data **4**)  Supplementary Data 4
Genes (13): DKK3, SYT13, SLC22A17, SERPINI2, FILIP1L, LMNTD1, MYCT1, CHD5, NEXMIF, LGALS3, CLU, SYT1, SACK1B

Column: 41467_2018_6498_MOESM7_ESM.xlsx-Sheet1-Unnamed_48
Caption: (Supplementary Table 2) to identify gene-set signatures representing highly expressed cell-type-specific genes (Supplementary data **4**)  Supplementary Data 4
Genes (12): CA12, PAPPA, MXRA5, GJD2, PON3, KRT8, GABRB3, RASGRF1, SERPINA1, SACK1B, EMCN, CAMK2G

Column: 41467_2018_6498_MOESM7_ESM.xlsx-Sheet1-Unnamed_49
Caption: (Supplementary Table 2) to identify gene-set signatures representing highly expressed cell-type-specific genes (Supplementary data **4**)  Supplementary Data 4
Genes (13): AKR1C3, AKR1B10, KL, MUC20, FMOD, TENM2, SAMD11, EDARADD, NAA20, ISL1, POPDC1, RNASEL, NKX2-3

Column: 41467_2018_6498_MOESM7_ESM.xlsx-Sheet1-Unnamed_50
Caption: (Supplementary Table 2) to identify gene-set signatures representing highly expressed cell-type-specific genes (Supplementary data **4**)  Supplementary Data 4
Genes (13): AOX1, DSCAM, CRISPLD2, MRAP2, SYNDIG1, CYP2U1, CACNA1A, RNASE1, SHANK3, GEM, CPA3, FABP5, STEAP3

Column: 41467_2018_6498_MOESM7_ESM.xlsx-Sheet1-Unnamed_51
Caption: (Supplementary Table 2) to identify gene-set signatures representing highly expressed cell-type-specific genes (Supplementary data **4**)  Supplementary Data 4
Genes (12): CELA2B, F8, UNC5B, CTSS, SCG2, SIPA1L2, DDC, KCNJ3, PTPRT, SLC17A6, HEYL, CTRL

Column: 41467_2018_6498_MOESM7_ESM.xlsx-Sheet1-Unnamed_52
Caption: (Supplementary Table 2) to identify gene-set signatures representing highly expressed cell-type-specific genes (Supplementary data **4**)  Supplementary Data 4
Genes (12): MICAL2, RIPPLY3, ETS1, TRHDE, ID1, CCDC141, TCAF2, PDLIM3, GCNT1, GALNT13, MGST1, HLA-DRA

Column: 41467_2018_6498_MOESM7_ESM.xlsx-Sheet1-Unnamed_53
Caption: (Supplementary Table 2) to identify gene-set signatures representing highly expressed cell-type-specific genes (Supplementary data **4**)  Supplementary Data 4
Genes (11): UBD, FFAR4, ABI3BP, COL4A1, CDH11, SERPINI1, PROM1, H3C3, SLC39A5, CASR, PCDH9

Column: 41467_2018_6498_MOESM7_ESM.xlsx-Sheet1-Unnamed_54
Caption: (Supplementary Table 2) to identify gene-set signatures representing highly expressed cell-type-specific genes (Supplementary data **4**)  Supplementary Data 4
Genes (13): KRT7, CSGALNACT1, PKIB, AKAP7, C3, FGA, JAG1, CEACAM1, ELMO1, SCD5, SPTSSB, HEPACAM2, ISLR

Column: 41467_2018_6498_MOESM7_ESM.xlsx-Sheet1-Unnamed_55
Caption: (Supplementary Table 2) to identify gene-set signatures representing highly expressed cell-type-specific genes (Supplementary data **4**)  Supplementary Data 4
Genes (13): ROBO1, DCX, PTGER3, PNP, CRH, TNFAIP6, CHI3L1, GPNMB, PHGR1, CXXC4, COXFA4L3, TCIM, COTL1

Column: 41467_2018_6498_MOESM7_ESM.xlsx-Sheet1-Unnamed_56
Caption: (Supplementary Table 2) to identify gene-set signatures representing highly expressed cell-type-specific genes (Supplementary data **4**)  Supplementary Data 4
Genes (13): MGST1, CA12, BRS3, H2BC11, PSIP1, PEMT, SUSD4, VAT1L, PTPRB, C1QB, ITGA1, NKX2-2, TCAF2

Column: 41467_2018_6498_MOESM7_ESM.xlsx-Sheet1-Unnamed_57
Caption: (Supplementary Table 2) to identify gene-set signatures representing highly expressed cell-type-specific genes (Supplementary data **4**)  Supplementary Data 4
Genes (13): CRACD, CYYR1, PLAT, KCNJ8, DMD, CNIH2, PNLIP, LRCH2, CRYAB, FGL2, GDF15, COL4A2, VSTM2L

Column: 41467_2018_6498_MOESM7_ESM.xlsx-Sheet1-Unnamed_58
Caption: (Supplementary Table 2) to identify gene-set signatures representing highly expressed cell-type-specific genes (Supplementary data **4**)  Supplementary Data 4
Genes (13): ANK3, TIE1, ADORA2A, GATM, PFKFB2, GLS, RFX1, DCDC2, KCNA5, VAT1L, TGFA, ATRNL1, PRRX1

Column: 41467_2018_6498_MOESM7_ESM.xlsx-Sheet1-Unnamed_59
Caption: (Supplementary Table 2) to identify gene-set signatures representing highly expressed cell-type-specific genes (Supplementary data **4**)  Supplementary Data 4
Genes (12): ADRB1, NQO1, ADORA2A, CCL2, TIMP2, GREM1, MNX1, CTHRC1, H2BC21, MEST, HMGB3, RNASE1

Column: 41467_2018_6498_MOESM7_ESM.xlsx-Sheet1-Unnamed_60
Caption: (Supplementary Table 2) to identify gene-set signatures representing highly expressed cell-type-specific genes (Supplementary data **4**)  Supplementary Data 4
Genes (12): GJA3, C11orf96, C1QA, PCSK1N, EGF, PDZK1, AKR1C1, ROBO4, ENO2, CCDC121, PON3, IFI30

Column: 41467_2018_6498_MOESM7_ESM.xlsx-Sheet1-Unnamed_61
Caption: (Supplementary Table 2) to identify gene-set signatures representing highly expressed cell-type-specific genes (Supplementary data **4**)  Supplementary Data 4
Genes (13): HSD11B1, SLC7A14, PKIB, TPSD1, PEX5L, NIBAN1, ITPR3, HLA-DRA, TENM2, TFPI2, SDK1, SPTSSB, GPR4

Column: 41467_2018_6498_MOESM7_ESM.xlsx-Sheet1-Unnamed_62
Caption: (Supplementary Table 2) to identify gene-set signatures representing highly expressed cell-type-specific genes (Supplementary data **4**)  Supplementary Data 4
Genes (12): DHRS2, BMP5, CFAP95, POU6F2, FGG, RAB27B, SCG5, KRT80, LAMC3, STAT4, ABCB1, ARHGAP31

Column: 41467_2018_6498_MOESM7_ESM.xlsx-Sheet1-Unnamed_63
Caption: (Supplementary Table 2) to identify gene-set signatures representing highly expressed cell-type-specific genes (Supplementary data **4**)  Supplementary Data 4
Genes (13): CTTNBP2, NRP1, GREM1, CALY, BNIP5, C2CD4A, BHLHE41, CAV2, PPM1E, HIP1, SLPI, FSTL5, SCGN

Column: 41467_2018_6498_MOESM7_ESM.xlsx-Sheet1-Unnamed_64
Caption: (Supplementary Table 2) to identify gene-set signatures representing highly expressed cell-type-specific genes (Supplementary data **4**)  Supplementary Data 4
Genes (13): AHNAK, BMP8A, EDN3, DLK1, STX11, TC2N, G6PC2, ACE, CHGA, ERO1B, PRKD1, MMP7, PALLD

Column: 41467_2018_6498_MOESM7_ESM.xlsx-Sheet1-Unnamed_65
Caption: (Supplementary Table 2) to identify gene-set signatures representing highly expressed cell-type-specific genes (Supplementary data **4**)  Supplementary Data 4
Genes (13): TM4SF18, TACSTD2, PIR, KCNIP1, GLRA1, FGF14, MT1G, RNASE4, KCNJ3, SYT13, NUPR1, RFX6, HTRA1

Column: 41467_2018_6498_MOESM7_ESM.xlsx-Sheet1-Unnamed_66
Caption: (Supplementary Table 2) to identify gene-set signatures representing highly expressed cell-type-specific genes (Supplementary data **4**)  Supplementary Data 4
Genes (13): TMEM97, GPC6, LAMA4, CCN2, PLEKHA6, ITGA6, HECW2, PDLIM4, THY1, PDK3, SAMD5, CDH22, CYP2U1

Column: 41467_2018_6498_MOESM7_ESM.xlsx-Sheet1-Unnamed_67
Caption: (Supplementary Table 2) to identify gene-set signatures representing highly expressed cell-type-specific genes (Supplementary data **4**)  Supplementary Data 4
Genes (12): RYR2, STK32A, EDNRA, KCNJ8, GIMAP7, NECTIN3, LRRTM3, ATP10B, SEZ6L, GIPC2, SPINK4, CD44

Column: 41467_2018_6498_MOESM7_ESM.xlsx-Sheet1-Unnamed_68
Caption: (Supplementary Table 2) to identify gene-set signatures representing highly expressed cell-type-specific genes (Supplementary data **4**)  Supplementary Data 4
Genes (13): GLI3, RBP4, KCNJ6, FSTL1, CELA3A, ADAMTS4, VWDE, BAALC, B3GNT7, HTR1F, KIAA0319, S100A14, OAS1

Column: 41467_2018_6498_MOESM7_ESM.xlsx-Sheet1-Unnamed_69
Caption: (Supplementary Table 2) to identify gene-set signatures representing highly expressed cell-type-specific genes (Supplementary data **4**)  Supplementary Data 4
Genes (13): SCGB2A1, DSC2, IGSF1, PLK2, BAMBI, COL18A1, SEL1L3, VEGFA, CAMK2G, CXCL2, ANPEP, A2M, TRPM3

Column: 41467_2018_6498_MOESM7_ESM.xlsx-Sheet1-Unnamed_70
Caption: (Supplementary Table 2) to identify gene-set signatures representing highly expressed cell-type-specific genes (Supplementary data **4**)  Supplementary Data 4
Genes (10): CXCL1, OLFM1, VAT1L, SPC25, GCOM1, CXCL12, ITGA11, TGFBI, PDK3, ERP27

Column: 41467_2018_6498_MOESM7_ESM.xlsx-Sheet1-Unnamed_71
Caption: (Supplementary Table 2) to identify gene-set signatures representing highly expressed cell-type-specific genes (Supplementary data **4**)  Supplementary Data 4
Genes (13): AK4, ANG, PLCB4, CADM1, ADRA2A, TCN1, CLDN2, VCAM1, HEY1, LDB2, SERPINE2, ARG2, LAMA2

Column: 41467_2018_6498_MOESM7_ESM.xlsx-Sheet1-Unnamed_72
Caption: (Supplementary Table 2) to identify gene-set signatures representing highly expressed cell-type-specific genes (Supplementary data **4**)  Supplementary Data 4
Genes (12): SHISAL2B, PCDH17, STK32B, BASP1, GLIS3, PDZK1IP1, FAT1, CD44, APOH, IL11, PIGR, TP53I11

Column: 41467_2018_6498_MOESM7_ESM.xlsx-Sheet1-Unnamed_73
Caption: (Supplementary Table 2) to identify gene-set signatures representing highly expressed cell-type-specific genes (Supplementary data **4**)  Supplementary Data 4
Genes (12): ELF3, CTSV, RIMKLA, SEMA6A, NR0B1, COTL1, S1PR3, PXDN, KCNJ3, GAD2, BTG2, GNMT

Column: 41467_2018_6498_MOESM7_ESM.xlsx-Sheet1-Unnamed_74
Caption: (Supplementary Table 2) to identify gene-set signatures representing highly expressed cell-type-specific genes (Supplementary data **4**)  Supplementary Data 4
Genes (12): NR4A2, ENTPD3, LTBP1, ITPR3, HSPB8, UGT2B15, PLCXD3, LPAR3, ECSCR, APOL4, PKDCC, TOP2A

Column: 41467_2018_6498_MOESM7_ESM.xlsx-Sheet1-Unnamed_75
Caption: (Supplementary Table 2) to identify gene-set signatures representing highly expressed cell-type-specific genes (Supplementary data **4**)  Supplementary Data 4
Genes (13): USP27X, HDAC9, CTRL, UACA, PRKACB, SLC3A1, BAIAP2L2, SLC7A11, SYT5, CD72, NR0B1, SPARC, CAPN13

Column: 41467_2018_6498_MOESM7_ESM.xlsx-Sheet1-Unnamed_76
Caption: (Supplementary Table 2) to identify gene-set signatures representing highly expressed cell-type-specific genes (Supplementary data **4**)  Supplementary Data 4
Genes (13): RHOJ, SDC4, UNC5D, LGALS9, SERPINA1, VIM, F3, TGFBI, AMPH, PTPRN2, RAPGEF4, NECTIN3, DHX40

Column: 41467_2018_6498_MOESM7_ESM.xlsx-Sheet1-Unnamed_77
Caption: (Supplementary Table 2) to identify gene-set signatures representing highly expressed cell-type-specific genes (Supplementary data **4**)  Supplementary Data 4
Genes (13): SCG2, MET, HLA-DRB5, SFRP5, NREP, KLHL41, KIT, GPX2, FXYD6, CHGB, EHF, VAT1L, CYP1A1

Column: 41467_2018_6498_MOESM7_ESM.xlsx-Sheet1-Unnamed_78
Caption: (Supplementary Table 2) to identify gene-set signatures representing highly expressed cell-type-specific genes (Supplementary data **4**)  Supplementary Data 4
Genes (12): CALY, BIRC3, SREBF1, MT1E, GNG11, MAFB, HTRA3, CYBB, HMOX1, PCSK2, GLP1R, S100A10

Column: 41467_2018_6498_MOESM7_ESM.xlsx-Sheet1-Unnamed_79
Caption: (Supplementary Table 2) to identify gene-set signatures representing highly expressed cell-type-specific genes (Supplementary data **4**)  Supplementary Data 4
Genes (13): WHRN, CTSD, GMFG, AEBP1, SST, USH1C, DPYSL3, AKR1C1, SYNM, SSX2IP, SLCO1A2, ST8SIA1, TPST2

Column: 41467_2018_6498_MOESM7_ESM.xlsx-Sheet1-Unnamed_80
Caption: (Supplementary Table 2) to identify gene-set signatures representing highly expressed cell-type-specific genes (Supplementary data **4**)  Supplementary Data 4
Genes (13): MAP7D3, PLPPR4, PAIP2B, SLC38A4, OPRD1, VNN1, TMC5, PTPN3, BCL6B, REST, ACSL6, NDRG4, SPOCK1

Column: 41467_2018_6498_MOESM7_ESM.xlsx-Sheet1-Unnamed_81
Caption: (Supplementary Table 2) to identify gene-set signatures representing highly expressed cell-type-specific genes (Supplementary data **4**)  Supplementary Data 4
Genes (13): SMARCA1, SPRY4, PRKCA, CLEC7A, TPM2, ATP8B1, ADGRL2, HSPA6, CXCL8, FGB, IFIH1, SGK1, RAPH1

Column: 41467_2018_6498_MOESM7_ESM.xlsx-Sheet1-Unnamed_82
Caption: (Supplementary Table 2) to identify gene-set signatures representing highly expressed cell-type-specific genes (Supplementary data **4**)  Supplementary Data 4
Genes (13): SLC7A4, PDE2A, GPX3, STEAP4, NDRG4, NDRG2, KCNIP1, TTC7B, NEURL1, SPC25, MCC, IMPA2, ANTXR1

Column: 41467_2018_6498_MOESM7_ESM.xlsx-Sheet1-Unnamed_83
Caption: (Supplementary Table 2) to identify gene-set signatures representing highly expressed cell-type-specific genes (Supplementary data **4**)  Supplementary Data 4
Genes (13): BMERB1, DOCK4, HADH, USP27X, MAPT, DLK1, HABP2, CYP1B1, PAIP2B, MMP16, TBC1D30, SAT1, PCSK1

Column: 41467_2018_6498_MOESM7_ESM.xlsx-Sheet1-Unnamed_84
Caption: (Supplementary Table 2) to identify gene-set signatures representing highly expressed cell-type-specific genes (Supplementary data **4**)  Supplementary Data 4
Genes (13): ST8SIA4, ACP5, CBS, PDK4, SPNS2, FGFR1, CNTN1, KRT19, NR0B1, TEK, GFPT2, RPH3A, AQP8

Column: 41467_2018_6498_MOESM7_ESM.xlsx-Sheet1-Unnamed_85
Caption: (Supplementary Table 2) to identify gene-set signatures representing highly expressed cell-type-specific genes (Supplementary data **4**)  Supplementary Data 4
Genes (12): SHE, STXBP5L, SLC35F4, BMF, CNIH3, HLA-DRB1, CREB5, LIF, GNG11, SERPINB9, GATA4, PKIB

Column: 41467_2018_6498_MOESM7_ESM.xlsx-Sheet1-Unnamed_86
Caption: (Supplementary Table 2) to identify gene-set signatures representing highly expressed cell-type-specific genes (Supplementary data **4**)  Supplementary Data 4
Genes (12): IPO4, CD36, SLC7A2, EMP1, TMEM150C, CCDC148, LCP1, SOCS2, MYC, SOD2, SLC7A5, PGR

Column: 41467_2018_6498_MOESM7_ESM.xlsx-Sheet1-Unnamed_87
Caption: (Supplementary Table 2) to identify gene-set signatures representing highly expressed cell-type-specific genes (Supplementary data **4**)  Supplementary Data 4
Genes (13): H2AC4, STING1, TPPP, EYS, RAB15, CCN1, KCNQ1, CACNA1H, C2CD4B, UNC5B, PPP2R2B, SORL1, TGIF1

Column: 41467_2018_6498_MOESM7_ESM.xlsx-Sheet1-Unnamed_88
Caption: (Supplementary Table 2) to identify gene-set signatures representing highly expressed cell-type-specific genes (Supplementary data **4**)  Supplementary Data 4
Genes (12): LCORL, EDN3, MECOM, CEP126, RGS1, SIPA1L2, DHRS2, GATA6, PDGFRA, TMEM204, MLIP, ZFP36L1

Column: 41467_2018_6498_MOESM7_ESM.xlsx-Sheet1-Unnamed_89
Caption: (Supplementary Table 2) to identify gene-set signatures representing highly expressed cell-type-specific genes (Supplementary data **4**)  Supplementary Data 4
Genes (13): GCH1, ANXA1, ACP3, CFTR, PLEKHO1, DEPTOR, GPM6A, CPNE8, TRIB2, RASEF, CCDC80, LRFN2, CELF4

Column: 41467_2018_6498_MOESM7_ESM.xlsx-Sheet1-Unnamed_90
Caption: (Supplementary Table 2) to identify gene-set signatures representing highly expressed cell-type-specific genes (Supplementary data **4**)  Supplementary Data 4
Genes (13): GIMAP4, SOX4, CPA4, EFHD1, SH3BP4, HLA-DPA1, HMGB3, F2R, ISL1, APOH, TBC1D4, MYO16, F5

Column: 41467_2018_6498_MOESM7_ESM.xlsx-Sheet1-Unnamed_91
Caption: (Supplementary Table 2) to identify gene-set signatures representing highly expressed cell-type-specific genes (Supplementary data **4**)  Supplementary Data 4
Genes (13): CPA1, PGR, ECEL1, STC1, ITM2C, SLC4A8, WNT4, FAM43A, CYB5A, VCAM1, NUSAP1, PLPPR1, ROBO1

Column: 41467_2018_6498_MOESM7_ESM.xlsx-Sheet1-Unnamed_92
Caption: (Supplementary Table 2) to identify gene-set signatures representing highly expressed cell-type-specific genes (Supplementary data **4**)  Supplementary Data 4
Genes (13): HLA-DQB1, NR5A2, PDE2A, SOCS3, STX1A, MOB1B, ITGA10, H2BC26, RSAD2, AMOTL1, CPA4, FAM107B, SLC1A5

Column: 41467_2018_6498_MOESM7_ESM.xlsx-Sheet1-Unnamed_93
Caption: (Supplementary Table 2) to identify gene-set signatures representing highly expressed cell-type-specific genes (Supplementary data **4**)  Supplementary Data 4
Genes (13): FZD4, SNTG1, SAMD5, IBA57, GPSM1, PAG1, RHPN2, CYP1A1, RSAD2, SLC2A13, SYT7, LCN2, PCLO

Column: 41467_2018_6498_MOESM7_ESM.xlsx-Sheet1-Unnamed_94
Caption: (Supplementary Table 2) to identify gene-set signatures representing highly expressed cell-type-specific genes (Supplementary data **4**)  Supplementary Data 4
Genes (13): MTUS1, VIM, TM4SF1, GAD2, SNAP25, STC1, LDB2, SAMD5, RSAD2, UGDH, SLC2A2, CD8A, PTGS2

Column: 41467_2018_6498_MOESM7_ESM.xlsx-Sheet1-Unnamed_95
Caption: (Supplementary Table 2) to identify gene-set signatures representing highly expressed cell-type-specific genes (Supplementary data **4**)  Supplementary Data 4
Genes (13): IGSF11, UGDH, NPHP4, CDH5, TACSTD2, TMEM178B, STC2, PIK3AP1, SLC7A11, IL10RA, TRPM3, APOBEC2, DOCK10

Column: 41467_2018_6498_MOESM7_ESM.xlsx-Sheet1-Unnamed_96
Caption: (Supplementary Table 2) to identify gene-set signatures representing highly expressed cell-type-specific genes (Supplementary data **4**)  Supplementary Data 4
Genes (13): ETV1, ZNF273, RGS16, CD24, SLC7A8, ADAMTS9, PPARGC1A, TOX, TBX3, MORN5, NTN4, GLT1D1, HLA-G

Column: 41467_2018_6498_MOESM7_ESM.xlsx-Sheet1-Unnamed_97
Caption: (Supplementary Table 2) to identify gene-set signatures representing highly expressed cell-type-specific genes (Supplementary data **4**)  Supplementary Data 4
Genes (13): TSPAN2, ZFP36L1, ACSL1, SDS, CTSC, UBE2QL1, MEF2C, SYT9, VWA5B2, CNTN1, ITGB8, ANK2, GJB1

Column: 41467_2018_6498_MOESM7_ESM.xlsx-Sheet1-Unnamed_98
Caption: (Supplementary Table 2) to identify gene-set signatures representing highly expressed cell-type-specific genes (Supplementary data **4**)  Supplementary Data 4
Genes (11): GPX8, CDC42EP1, ARHGDIB, TACSTD2, CATSPERB, SLC7A14, TNNI2, ZNF608, DISP3, C14orf132, CRH

Column: 41467_2018_6498_MOESM7_ESM.xlsx-Sheet1-Unnamed_99
Caption: (Supplementary Table 2) to identify gene-set signatures representing highly expressed cell-type-specific genes (Supplementary data **4**)  Supplementary Data 4
Genes (13): C1QA, ID3, LDHB, POSTN, RGS5, RELB, ARFGEF3, MTUS2, SIX2, PLPPR4, WLS, PLEKHB1, CABP7

Column: 41467_2018_6498_MOESM7_ESM.xlsx-Sheet1-Unnamed_100
Caption: (Supplementary Table 2) to identify gene-set signatures representing highly expressed cell-type-specific genes (Supplementary data **4**)  Supplementary Data 4
Genes (11): DEPP1, PTP4A3, CABP7, TGFA, SPON1, ERICH5, IL18, AK4, SEMA3G, LMCD1, YBX3

Column: 41467_2018_6498_MOESM7_ESM.xlsx-Sheet1-Unnamed_101
Caption: (Supplementary Table 2) to identify gene-set signatures representing highly expressed cell-type-specific genes (Supplementary data **4**)  Supplementary Data 4
Genes (13): ELL2, VEGFC, TIMP2, TM4SF1, LRRTM3, EFNA1, PARVB, NAALAD2, ADAMTS2, PRKACB, IMPA2, CLIC2, ABCC3

Column: 41467_2018_6498_MOESM7_ESM.xlsx-Sheet1-Unnamed_102
Caption: (Supplementary Table 2) to identify gene-set signatures representing highly expressed cell-type-specific genes (Supplementary data **4**)  Supplementary Data 4
Genes (12): CLIC4, SERPINE1, RASD1, DUSP4, CEP41, VSNL1, FPR3, LHFPL6, TSPAN8, LMNTD1, S100A6, NSG2

Column: 41467_2018_6498_MOESM7_ESM.xlsx-Sheet1-Unnamed_103
Caption: (Supplementary Table 2) to identify gene-set signatures representing highly expressed cell-type-specific genes (Supplementary data **4**)  Supplementary Data 4
Genes (13): FANCF, HDAC9, MUC13, ANO1, FAM222A, KCNQ2, PLPPR4, NTN4, WWTR1, SLC38A1, TNFRSF11B, SERPINA10, MYO15B

Column: 41467_2018_6498_MOESM7_ESM.xlsx-Sheet1-Unnamed_104
Caption: (Supplementary Table 2) to identify gene-set signatures representing highly expressed cell-type-specific genes (Supplementary data **4**)  Supplementary Data 4
Genes (12): MMP11, UCHL1, LRRC32, S100B, EGR1, SDC4, IGSF11, C1QB, TGFB2, CPE, CXCL3, DDIT3

Column: 41467_2018_6498_MOESM7_ESM.xlsx-Sheet1-Unnamed_105
Caption: (Supplementary Table 2) to identify gene-set signatures representing highly expressed cell-type-specific genes (Supplementary data **4**)  Supplementary Data 4
Genes (13): ATP8A1, PDGFD, VEGFA, LRATD1, PTGR1, MTMR7, OLFML2A, COL4A3, CAV1, TSHZ2, ID1, OAF, SCG2

Column: 41467_2018_6498_MOESM7_ESM.xlsx-Sheet1-Unnamed_106
Caption: (Supplementary Table 2) to identify gene-set signatures representing highly expressed cell-type-specific genes (Supplementary data **4**)  Supplementary Data 4
Genes (13): SLC25A37, CDKN1A, TMEM45B, CCL20, PLXNA2, DOCK10, GCH1, SULF1, PLXNA1, HEG1, SYNGR4, MICA, SHISAL1

Column: 41467_2018_6498_MOESM7_ESM.xlsx-Sheet1-Unnamed_107
Caption: (Supplementary Table 2) to identify gene-set signatures representing highly expressed cell-type-specific genes (Supplementary data **4**)  Supplementary Data 4
Genes (12): SLC40A1, F3, PLAU, VSTM2L, MAP1B, BAAT, ANK2, PRPS2, DNAJB7, LAPTM5, MYLK, TAGLN3

Column: 41467_2018_6498_MOESM7_ESM.xlsx-Sheet1-Unnamed_108
Caption: (Supplementary Table 2) to identify gene-set signatures representing highly expressed cell-type-specific genes (Supplementary data **4**)  Supplementary Data 4
Genes (13): ERICH3, DACH2, RAMP2, PKHD1, SLC25A37, ENAM, NEFM, CEBPD, GRIA3, PRPH, NEDD9, H1-10, ITGA5

Column: 41467_2018_6498_MOESM7_ESM.xlsx-Sheet1-Unnamed_109
Caption: (Supplementary Table 2) to identify gene-set signatures representing highly expressed cell-type-specific genes (Supplementary data **4**)  Supplementary Data 4
Genes (13): GIMAP8, ZCCHC24, ADGRG2, STX1A, TRMT9B, TMEM37, CFTR, CPM, CTSE, KLHL13, KCNJ2, UNC5C, NPNT

Column: 41467_2018_6498_MOESM7_ESM.xlsx-Sheet1-Unnamed_110
Caption: (Supplementary Table 2) to identify gene-set signatures representing highly expressed cell-type-specific genes (Supplementary data **4**)  Supplementary Data 4
Genes (13): ASAP1, TNFRSF19, SSTR1, GLT1D1, PSAT1, TMEM52, SLC8A1, DAB2, MAF, TMEM164, NECTIN3, ACTA2, TNFSF10

Column: 41467_2018_6498_MOESM7_ESM.xlsx-Sheet1-Unnamed_111
Caption: (Supplementary Table 2) to identify gene-set signatures representing highly expressed cell-type-specific genes (Supplementary data **4**)  Supplementary Data 4
Genes (13): PLXDC1, PPP4R4, A1CF, BUB1, PCLO, AKR1C2, CREB3L1, NEURL3, IQGAP2, RAPGEF4, EPDR1, SLC18A2, TBC1D4

Column: 41467_2018_6498_MOESM7_ESM.xlsx-Sheet1-Unnamed_112
Caption: (Supplementary Table 2) to identify gene-set signatures representing highly expressed cell-type-specific genes (Supplementary data **4**)  Supplementary Data 4
Genes (13): L1TD1, ALDH1A3, GJA3, ANGPTL2, SPAG6, ITPR1, ALOX5AP, GJB1, COG2, KLF9, GNPDA1, CNTN3, TBC1D24

Column: 41467_2018_6498_MOESM7_ESM.xlsx-Sheet1-Unnamed_113
Caption: (Supplementary Table 2) to identify gene-set signatures representing highly expressed cell-type-specific genes (Supplementary data **4**)  Supplementary Data 4
Genes (12): HLA-A, ABCC5, TIMP2, PTGS2, CCDC102B, TSHZ3, FCN3, LMF1, SLC16A7, TMPRSS2, CLU, SLFN5

Column: 41467_2018_6498_MOESM7_ESM.xlsx-Sheet1-Unnamed_114
Caption: (Supplementary Table 2) to identify gene-set signatures representing highly expressed cell-type-specific genes (Supplementary data **4**)  Supplementary Data 4
Genes (13): CRACD, TNFAIP8, LGALS3, XAGE5, AKR7A3, MRC1, LDB2, TMEM200A, FOXF2, NUMBL, PPP1R1A, TONSL, ZMAT5

Column: 41467_2018_6498_MOESM7_ESM.xlsx-Sheet1-Unnamed_115
Caption: (Supplementary Table 2) to identify gene-set signatures representing highly expressed cell-type-specific genes (Supplementary data **4**)  Supplementary Data 4
Genes (13): SLC2A13, ABCC9, SLC6A19, MSN, XBP1, NCEH1, UBE2T, CFAP141, PPM1E, TCEA3, DIRAS3, ZNF469, IRX1

Column: 41467_2018_6498_MOESM7_ESM.xlsx-Sheet1-Unnamed_116
Caption: (Supplementary Table 2) to identify gene-set signatures representing highly expressed cell-type-specific genes (Supplementary data **4**)  Supplementary Data 4
Genes (12): MMP9, TUBB2A, HTATSF1, LGR4, GJA1, KLF5, CNGA3, SSTR2, PPP2R2B, CTSZ, CYYR1, SRD5A1

Column: 41467_2018_6498_MOESM7_ESM.xlsx-Sheet1-Unnamed_117
Caption: (Supplementary Table 2) to identify gene-set signatures representing highly expressed cell-type-specific genes (Supplementary data **4**)  Supplementary Data 4
Genes (13): TGFB3, FXYD3, SRGN, AKAP5, ITGA1, NTNG2, DHRS3, RETREG1, PTPRT, TXK, UCP2, STXBP1, TOX3

Column: 41467_2018_6498_MOESM7_ESM.xlsx-Sheet1-Unnamed_118
Caption: (Supplementary Table 2) to identify gene-set signatures representing highly expressed cell-type-specific genes (Supplementary data **4**)  Supplementary Data 4
Genes (12): LTB, SORL1, SLC6A17, COL15A1, COTL1, ABCC8, GSN, CAVIN1, FMO4, GDF15, FABP5, ALDH3A2

Column: 41467_2018_6498_MOESM7_ESM.xlsx-Sheet1-Unnamed_119
Caption: (Supplementary Table 2) to identify gene-set signatures representing highly expressed cell-type-specific genes (Supplementary data **4**)  Supplementary Data 4
Genes (12): PIPOX, PALLD, MMP2, MNX1, OCLN, HAPLN4, GULP1, ABI3, PPP1R14C, PAK3, ADAMTS9, CTSS

Column: 41467_2018_6498_MOESM7_ESM.xlsx-Sheet1-Unnamed_120
Caption: (Supplementary Table 2) to identify gene-set signatures representing highly expressed cell-type-specific genes (Supplementary data **4**)  Supplementary Data 4
Genes (13): TSPAN1, SRPX2, LCN2, NUPR1, EPCIP, SLC29A4, CAPN13, CLIC4, ERICH5, HIGD1A, AFMID, TENM2, AQP12B

Column: 41467_2018_6498_MOESM7_ESM.xlsx-Sheet1-Unnamed_121
Caption: (Supplementary Table 2) to identify gene-set signatures representing highly expressed cell-type-specific genes (Supplementary data **4**)  Supplementary Data 4
Genes (13): SSTR2, FLT4, IFITM2, ADH1C, PAM, GRIA4, CACNA1A, ATP2A3, DNAJC22, PDGFA, VDR, SLC38A1, PLIN2

Column: 41467_2018_6498_MOESM7_ESM.xlsx-Sheet1-Unnamed_122
Caption: (Supplementary Table 2) to identify gene-set signatures representing highly expressed cell-type-specific genes (Supplementary data **4**)  Supplementary Data 4
Genes (13): YPEL2, DLC1, LAMP5, SLC6A6, MT1X, PTPRD, TFPI, SIPA1L2, REC8, CYP3A5, KCNH2, LBH, GPRC5B

Column: 41467_2018_6498_MOESM7_ESM.xlsx-Sheet1-Unnamed_123
Caption: (Supplementary Table 2) to identify gene-set signatures representing highly expressed cell-type-specific genes (Supplementary data **4**)  Supplementary Data 4
Genes (12): DUSP26, ELAVL4, KCNQ2, DACT1, SERPINA4, IFI27, CHST2, BACE2, ASXL3, CD36, PLEKHB1, BICC1

Column: 41467_2018_6498_MOESM7_ESM.xlsx-Sheet1-Unnamed_124
Caption: (Supplementary Table 2) to identify gene-set signatures representing highly expressed cell-type-specific genes (Supplementary data **4**)  Supplementary Data 4
Genes (11): CCL20, MYLK, IER3, AMBP, VWF, RIMBP2, TMOD1, SLC4A4, GPR19, IQSEC1, PRKCE

Column: 41467_2018_6498_MOESM7_ESM.xlsx-Sheet1-Unnamed_125
Caption: (Supplementary Table 2) to identify gene-set signatures representing highly expressed cell-type-specific genes (Supplementary data **4**)  Supplementary Data 4
Genes (11): RBP4, CCN4, HES3, IGFBP2, PLEKHG1, NSG1, DAB2, DNM3, TMPRSS2, HABP2, GRIA3
